Paper: PMC8887029
Gene lists read by software from the paper's tables and supplementary files (Rummagene). Names were converted to human gene symbols, whatever the organism studied; row order is not kept.

Column: 13148_2022_1248_MOESM1_ESM.xlsx-Mice-Groups
Caption: Additional file 1: Original datasets
Genes (6): BAG6, C6orf47, CLIC1, GPANK1, MSH5, PRB3
